Paper: PMC7751324
Source: Rummagene, which extracts columns of genes from supplementary tables. Genes are given as human symbols even where the study used another organism, and not in the table's order.

Column: dddt-14-5535.nxml--Gene
Caption: was used as the reference gene. Reference genes and primers sequences are listed in **Table 1**  Primer ListCCL2CCL3CCL5CXCL2CXCL10CXCL16IL-6IL-18IL-1αIL-1βNLRP3AIM2CASP1β-actin
Genes (11): AIM2 CASP1 CCL2 CCL3 CCL5 CXCL10 CXCL16 CXCL2 IL18 IL6 NLRP3
